Gene lists read by software from the paper's tables and supplementary files (Rummagene). Names were converted to human gene symbols, whatever the organism studied; row order is not kept.

Genes (140): ZNF678 FOXN3 CBX4 AKAP8 PTBP1 ZNF430 XRN2 SMARCC1 OTUD4 TRAF3IP2 TOPORS MPDU1 PKIA ASXL1 ENOX2 LCOR USP27X LMBR1L POU6F1 ATG2A HERC2 CDCA7L KTN1 ATF4 SYS1 MIOS DNM1L NANS CDC25B RSRC2 RIC3 TOE1 TKT NUCLEOLIN GATAD1 HMGXB4 DNTTIP2 MTURN EIF3A HSP90AB1 RBM39 ACBD3 CDK11B IK CWC15 PSMA6 GPATCH8 SH3KBP1 MTMR14 TCAF2 NUCKS1 TCP11L2 ZNF865 NCOA7 PTMA CCNQ SAMHD1 ANAPC15 USF3 TAX1BP1 SVIP FOCAD HIF1A UFC1 C6orf89 DLST C1orf50 MED17 CIC ATG4A BRD7 YARS1 PGRMC2 SFPQ FOXO3 SRRM1 TMEM18 EIF4A1 FAM32A SNAP29 MFGE8 ZWILCH B9D2 NMD3 MED6 RAB8A GPS2 RSF1 DNASE2 TADA2B TMEM183A PFDN1 TRIAP1 FNBP1 ZC3H15 STAT3 QRSL1 H2AJ NCBP2AS2 AGAP2 PHF20 STK4 TERF2IP ACBD6 DDX27 EIF2AK4 RIOK3 HACD2 BAZ2A NCBP2 PELI2 MAK16 HSP90AA1 PNN ATP5MGL GARS1 NFRKB ANKRD18A MED19 PTP4A2 PTPN1 SRGAP3 TTC1 YTHDC1 IFT54 DDX24 DPEP2 EXOSC2 SLC39A1 MED9 CCDC93 ANKHD1 COX19 MNT EAPP MBTPS1 ATXN7 NDUFB9 SCAMP4 ARGLU1
Column: 41598_2023_49135_MOESM1_ESM.xlsx-darkgreen-SignGenes; 41598_2023_49135_MOESM1_ESM.xlsx-darkgreen-symbol; 41598_2023_49135_MOESM1_ESM.xlsx-darkgreen-ENSG
Caption: not identify any differentially expressed genes (DEGs) (Supplementary Materials Fig. E2 and Supplementary Data **S1**)  Supplementary Information 1

Genes (579): KLHDC7B SEC61A1 MRPL27 CASP4 CRELD1 ERCC1 NME1 TMEM115 HCLS1 FCSK PLAAT4 NUP210 FOXP3 PLEKHM1 SHFL MRPL40 KRTCAP3 RAB3D UNC119B MRNIP PSMB9 ITGB7 STING1 ZNHIT1 CARHSP1 UQCRQ MICU1 ARMCX3 CAP1 C3orf62 VPS18 TMEM143 HK1 SSU72 PSME2 NDRG3 LSS PTPN7 ELOVL1 APOL3 LSM2 FIZ1 MTDH TMEM268 ADISSP SEPTIN9 GSTK1 SLC38A5 PSME1 APOBEC3C LPAR2 S100A11 MRPS6 PTPN12 CMSS1 MUL1 ANAPC16 NPRL2 VDAC3 AP5S1 STK16 FLAD1 PCYT1A NENF POP5 PRXL2B KIF21B ZNF324 KLC2 GFER MRPL11 GDE1 PSMF1 PXK PKM DUSP22 MINDY2 B4GALT3 SRA1 AGER SARDH FDPS TEPSIN SRM MARK4 IL11RA GSTM3 FBL LAMTOR2 SDHAF2 CIAO1 FKBP4 TOMM7 UQCC2 PBDC1 CUTA RABEP2 CYB561A3 RPS27L MLXIP VAMP2 AKR7A2 RPL7L1 PLEKHF1 MRPL48 WARS1 RNF24 VKORC1 SLA2 MRPL24 MEA1 OSBPL2 GCDH LRPAP1 ATP6V1F RHOG PSME3 CNPPD1 NOP9 GDI2 EIF3K PRPS1 MAP7D1 RAC1 MED27 ZNF672 ABTB1 MRPS11 PPDPF RBM14 VPS26B MPPE1 OSTM1 RHOF SLC35B4 RABIF KDM2B DTNB MLKL SMYD5 TBC1D10B SPATA20 OS9 UBC PTTG1IP PTGES2 BLM ZNF580 ZBTB16 ALKBH4 TRADD SPRYD4 BABAM2 TPI1 TNFRSF4 BCS1L GSTO1 SLC27A3 SPAG7 DDT PIK3C2B MTPN SURF2 TMEM214 WDR74 NUP62 SMIM12 NDUFS2 DERL2 RAB2B SUPT7L JPT2 IL18BP TXNL4B RNF41 RAB15 DPAGT1 GAPDH ANKMY1 TMEM238 YIPF3 ARF3 MRPS12 CALCOCO1 CUEDC2 ECI1 DMAC1 LAMTOR5 CD5 NAALADL1 TRMT44 PARP3 KIF3B ZNF600 ADSL PRAF2 PLIN3 WDR81 POLR3F MAU2 CISD3 TMEM258 RPL12 CARS2 DEF6 NEIL2 OCEL1 MRPS21 EI24 LSM10 MTCH1 CCT5 AAMDC MAEA VARS2 ZNF7 MKNK1 UBB NABP2 DCAKD MYBBP1A PAFAH1B2 RALY DDX51 SNRPN CRELD2 ZNF524 AKR1A1 PLCD1 ZC3H4 MSTO1 STX8 FAM219B PDLIM2 CD3D GTF3A ING4 MAGED2 PRKAR2A MCM3 PPP1R12C COPS9 LRP10 NAT9 PFKP CD52 LCK SAP30L SIGMAR1 DENND1C RAB40C PRDM15 SPECC1L ELAC2 ZNF142 PDCD6 TMEM106C CASP2 PHKA2 PET100 DUSP23 PMM1 AP1B1 DCTN3 UBE2E3 GIPC1 ZNF581 COASY ATP5MJ MYADM CNOT6 LRRC59 MIEN1 ENO1 RELA WDR77 TAMM41 RAB11B NCKIPSD U2AF1 NDUFB8 TMED3 NAXE RAB37 ASB8 IMP4 ZNG1E NELFE SASH3 ELF4 ABHD10 CD3E NCDN SRP68 PSMC5 MED24 SH3BP2 SURF1 KCNAB2 NUDT3 TBC1D13 EIF3D FURIN PEX6 SGF29 BAG1 CHKB RARG GDI1 RITA1 CANT1 SIDT2 GUSB ABHD14B TALDO1 DARS1 ZDHHC16 AKAP1 USP4 APMAP PTPN18 ZNF589 KCTD17 UBA52 LIMK1 ARHGAP1 MICB RFTN1 MYO1C MMGT1 ASAH1 VAMP8 PMF1 IGSF8 MRPL55 CARS1 HAX1 CTSZ PEA15 SHARPIN PROSER3 TMEM41A MTFR1L REEP4 PGM2L1 CCT8 VPS52 SLC37A4 PILRB PABPC1L GHDC CSKMT DHPS ENO2 MAP3K12 C2orf68 MRPL43 RPL36A MCM4 CNOT1 UCP2 SGSM3 NPRL3 GCLM SUMO3 SNU13 SERPINB1 SLC25A14 PSMB6 ZFYVE19 EMC3 GCC1 VEGFB SAT2 ING1 APLP2 PTDSS1 TRIR PTPN6 KLF5 PSMA7 UROD MINK1 ALDOC ZNF862 COX4I1 NHERF1 JAGN1 IFITM2 EIF4E2 RNF181 LPCAT1 SND1 ADA2 LITAF TRIM16 GBA2 AP3D1 CLDN15 SLC35F2 ATP6V1D NSMF EEF1D RAB29 UQCR10 TIMM17B CIZ1 POLE4 FBXW4 SELENOW SLC15A4 POLDIP3 IL12RB1 RAB11FIP3 MTHFD1 DCP1A STX5 OAS2 MRPL21 ERGIC3 UQCR11 SLC61A1 MRPL46 SLC25A39 B4GAT1 AGAP3 RMND5B ACSS1 ZNF688 PIK3R2 C12orf43 CMTM6 NDUFB11 P2RX7 MRPL57 METAP1 MRPS17 POLR1A SUMF2 MARCHF9 CERK CPT1A ZNF48 NOMO1 SDF2L1 GRAMD1B GEMIN8 PSENEN CORO7 DEDD2 IFFO1 EEF2 SLC38A2 TMEM254 GABARAP FANK1 ZFYVE26 C2orf69 TMEM184B NLRP2 SNX10 MYL6 TMUB1 PFAS ZNF575 ZNF875 COPS6 IFI35 MIIP SH3BGRL COA3 PFDN5 RPN2 CDYL MRM3 NAA60 PGP STYXL1 MLF2 RHBDD1 KAT7 GALM TEX261 FAM168B MRPS16 TCTA FHOD1 TIMM22 DNPEP ATP5MF ATP5ME MRPL15 MPV17 IRAK1 LOC728743 TIMELESS UBE2L6 PSMD1 CCDC86 VIPAS39 RASSF2 RTCB PTPA HSF1 FLOT1 EMG1 IL2RG TAF1C IPO4 GDPD5 IRF1 RRP36 PPM1F CTSA RPUSD3 NDUFV2 FAM110A COX6B1 GET3 HADHA PPP2R1A ALKBH3 TAB1 MRPL52 RPS17 VPS33B HARS1 TMEM248 OXA1L PARK7 TAF10 RETREG2 COX5A EVA1C PSMD2 MAP3K14 SEPTIN11 IFI27L2 ESYT1 TMX2 STMN3 QARS1 VAT1 SLC25A20 DCTN2 RNPS1 RNF26 MPI RAB24 GSS HDHD2 VSIR GSK3A ADA KAT8 PRDX1 ATP5IF1 NDUFB2 STRN4 WDR6 SIRT6 PDPR HPS1 CLU EBP MED12 C6orf136 TCTN3 QDPR STOML2 ANKRD54 EIF3I PLBD2 ERAL1 DALRD3 PPP1R11 POLDIP2 POP4 HCFC1R1
Column: 41598_2023_49135_MOESM1_ESM.xlsx-greenyellow-SignGenes; 41598_2023_49135_MOESM1_ESM.xlsx-greenyellow-ENSG
Caption: not identify any differentially expressed genes (DEGs) (Supplementary Materials Fig. E2 and Supplementary Data **S1**)  Supplementary Information 1

Genes (579): PTPN18 NCDN FURIN GTF3A SDHAF2 PCYT1A GCLM SASH3 IL18BP CRELD1 PSMD2 SLC37A4 ALKBH3 SARDH C2orf68 MICU1 SURF2 FANK1 SLC61A1 RNF181 SRP68 TMEM258 APLP2 SLC15A4 KAT7 PSMA7 MINK1 LPCAT1 PGP GSTO1 UBE2E3 MAP3K14 STRN4 TMEM268 COX4I1 SLC38A5 RARG DEF6 SLC38A2 RNPS1 MRPS11 RRP36 DTNB ZNF580 FBL SPAG7 POLDIP3 MAP3K12 ESYT1 RAB40C DCTN3 AGAP3 PRPS1 PARK7 SUMF2 TMEM115 TMEM214 PLIN3 MLF2 UROD BABAM2 SELENOW PDCD6 QDPR DENND1C NAT9 DCP1A CCT8 RAB24 UQCRQ UBE2L6 STX5 MAGED2 ENO1 TOMM7 HCFC1R1 RBM14 LSS MRPL43 PFAS CALCOCO1 PSME3 PRXL2B IPO4 PLCD1 CCT5 UBC ADA2 HADHA IFI35 ING4 COPS9 RPL12 CASP4 ANAPC16 IFFO1 SIRT6 STOML2 DDT RPL7L1 IMP4 PFDN5 SLC25A39 MRPL57 OSBPL2 MAEA DCAKD TMED3 PAFAH1B2 PTPN7 RPS27L RAC1 WDR77 LSM10 VAT1 C6orf136 PSME2 ERCC1 GSS HSF1 IL11RA SAP30L ERAL1 ANKRD54 RASSF2 TMEM143 GIPC1 MICB ERGIC3 NME1 CIAO1 ABHD14B DHPS SLC35A4 SPATA20 NHERF1 MARK4 TMEM184B NAA60 MTFR1L PPM1F MPPE1 MPV17 GFER FHOD1 TXNL4B MRPL40 UCP2 MYADM SNU13 RPS17 ZNF589 RHOG BCS1L TCTA RAB3D MRPL55 NOP9 MRPL11 QARS1 MRPL27 RAB2B GDE1 HCLS1 SUPT7L ZNF581 DALRD3 NLRP2 PXK PIK3C2B TRIR STYXL1 NCKIPSD MINDY2 UBA52 PPDPF PSMB6 COASY SMIM12 CD52 USP4 ZFYVE19 RAB37 ZNF524 ING1 RNF26 UQCR10 POLR3F ADISSP RMND5B MRPL24 TRADD MRPL46 LRPAP1 NAXE FAM168B APOBEC3C POLR1A MYO1C NDUFS2 RELA FKBP4 TMEM238 RAB11FIP3 TCTN3 MYBBP1A MARCHF9 SRA1 MRPS21 GET3 PLEKHM1 PILRB PROSER3 TRMT44 ZNF672 PMF1 HAX1 SPECC1L LRRC59 MIEN1 PBDC1 KCTD17 COX6B1 GSTM3 RHBDD1 RPL36A TMUB1 IL12RB1 KDM2B CSKMT NDUFB8 MRPS6 EMG1 PEA15 CLDN15 NAALADL1 UQCC2 SUMO3 ZNF48 TAF10 SEPTIN9 VARS2 ASAH1 ECI1 ELAC2 OXA1L LCK MRPS17 CYB561A3 CARS2 ZNHIT1 APMAP AKR7A2 PSMD1 RPN2 MED24 FBXW4 PSMF1 ATP5MJ WARS1 SDF2L1 DCTN2 GAPDH SGSM3 PTPN12 MCM3 SLC35F2 KLF5 NUDT3 MTHFD1 SSU72 RAB15 RAB29 TMEM41A MRPL52 JPT2 NDRG3 ANKMY1 GHDC NENF SNX10 NPRL3 REEP4 WDR6 HDHD2 ZNF142 SLC25A14 TMEM248 TEX261 PPP1R11 SERPINB1 CANT1 ATP6V1D ZNF7 TBC1D10B KRTCAP3 B4GALT3 PPP1R12C MYL6 ZDHHC16 TALDO1 WDR81 CD3D ELF4 PMM1 C3orf62 GALM NELFE SIDT2 IL2RG IRF1 VPS18 NOMO1 VKORC1 LRP10 CUTA STING1 AKR1A1 MRM3 RTCB SH3BP2 ARF3 KIF3B VSIR CRELD2 FLOT1 CISD3 C12orf43 TIMM17B SLC25A20 SHFL SNRPN CNOT6 P2RX7 CNOT1 FAM219B AP5S1 GSTK1 BAG1 NABP2 CD3E EBP EI24 FLAD1 ZNG1E DERL2 PDLIM2 ATP5IF1 SND1 PRKAR2A B4GAT1 RFTN1 LSM2 GDI1 MSTO1 CASP2 COX5A IGSF8 ZNF575 PABPC1L CHKB CARS1 TNFRSF4 AGER VPS26B OSTM1 IRAK1 ZNF862 MRNIP MRPL15 EIF3K FDPS KCNAB2 STMN3 UNC119B WDR74 OAS2 ALKBH4 SAT2 TEPSIN PPP2R1A CD5 ADA AP3D1 ITGB7 PET100 ALDOC DMAC1 TAF1C FCSK AP1B1 DPAGT1 DUSP22 MKNK1 SEC61A1 SLA2 ADSL NDUFB2 ABTB1 CARHSP1 ZC3H4 IFI27L2 PTDSS1 ARHGAP1 ZNF875 VAMP2 SMYD5 DARS1 MED27 KIF21B PEX6 APOL3 GUSB PSME1 NSMF TPI1 AKAP1 ZNF324 RNF41 LAMTOR2 HK1 MCM4 PRAF2 HARS1 GCDH ACSS1 RETREG2 BLM CMSS1 VEGFB LAMTOR5 DDX51 DUSP23 PARP3 CMTM6 CUEDC2 EIF3I LPAR2 SHARPIN ELOVL1 SGF29 PSENEN MRPS12 UBB MLKL MPI C2orf69 MAU2 PLAAT4 CNPPD1 KLC2 CPT1A NDUFB11 GRAMD1B FOXP3 PIK3R2 U2AF1 NPRL2 UQCR11 RALY TAB1 TBC1D13 PTGES2 EVA1C ARMCX3 GDI2 PLBD2 PHKA2 PRDX1 VPS33B EIF4E2 PSMC5 TMEM254 NUP210 ZFYVE26 MUL1 TMX2 SLC35B4 TRIM16 TIMM22 EEF1D SPRYD4 GSK3A IFITM2 CDYL JAGN1 FAM110A LITAF POP5 CTSZ CTSA GDPD5 CCDC86 POP4 SEPTIN11 GBA2 RABIF RITA1 SIGMAR1 ZBTB16 CERK ZNF688 TMEM106C SLC27A3 KAT8 MEA1 S100A11 PFKP RPUSD3 NEIL2 PTTG1IP PTPN6 OCEL1 LIMK1 OS9 TAMM41 EIF3D CORO7 FIZ1 RAB11B MIIP RNF24 EEF2 VAMP8 MMGT1 DNPEP SRM ZNF600 NDUFV2 CAP1 MTCH1 AAMDC CLU VDAC3 TIMELESS GCC1 PKM COA3 MLXIP MRPS16 ATP5MF MRPL48 ABHD10 MRPL21 DEDD2 STX8 PLEKHF1 POLE4 STK16 COPS6 PGM2L1 MTPN ASB8 EMC3 POLDIP2 CIZ1 YIPF3 MAP7D1 ATP6V1F GABARAP ATP5ME VPS52 ENO2 GEMIN8 MTDH KLHDC7B PDPR METAP1 MED12 SH3BGRL SURF1 VIPAS39 PTPA NUP62 RABEP2 PRDM15 HPS1 PSMB9 RHOF
Column: 41598_2023_49135_MOESM1_ESM.xlsx-greenyellow-symbol
Caption: not identify any differentially expressed genes (DEGs) (Supplementary Materials Fig. E2 and Supplementary Data **S1**)  Supplementary Information 1

Genes (805): SLC14A1 AGPAT3 DST SFSWAP SLC60A2 LHPP THOC5 SF3A2 DDX6 WDR3 OPTN CCDC47 RYBP YIPF4 JRK IQGAP1 CDKL5 PINK1 IBA57 ZNF714 EZH2 ATG7 LTB4R RNF169 SPOP KLF12 ZNF682 VPS8 FLACC1 NBPF14 CEP135 NOP14 RAD52 NDUFV3 ZCWPW1 SLC9A8 SFMBT1 PRKRIP1 GRIPAP1 PRPF6 RALGAPA2 MAP4K5 NPTXR ARSG SP140 PCSK7 PSMC1 ZNF71 PDE12 KLHL8 MCM3AP STAU1 NPAT CMAS ZNF611 BICD1 RELL1 ANKRD46 CMTM8 ZNF839 CDIN1 MTG1 TACC1 PWWP2B MLYCD FERRY3 COG2 POM121C COX16 AACS RAD54L2 MLLT6 ATP11A IRF9 NUP88 FANCD2 ZNF106 SKI OTUD7A CHD2 ALG11 FKBP15 SMARCA2 TRIM44 CASS4 KNOP1 EPB41L2 ZMAT2 HERC6 ZNF438 SPTLC2 XPO7 YEATS4 HPS5 DIP2C LPIN2 SCML4 NCBP3 PPP6R1 GSPT1 ZMYND11 EP400 DNMT3A ZNF354B SLC8B1 RUNDC1 PHRF1 SHISAL2A KAT6A GMPS TNFRSF10A SOX12 RNF111 CBX5 ATXN7L1 EEFSEC PHF3 IQCE AKT2 BAZ1B TSEN2 NAPB FGD3 ECE1 TRIM66 PER3 PRMT7 FNBP1L ACO1 RCOR1 PTPRA SYNJ2 TULP3 EML2 ARL10 ATXN3 RNF213 TSC1 CDC73 C14orf132 ZNF587 VPS41 PPARA AAK1 PSME3IP1 L3MBTL3 RTF2 ACACA ABCC5 RIGI PDK3 SLC25A37 NUP85 BANP LRRC8B OSBP TP53BP1 GSDMB MRTFB FARSB PTPN11 UBAP2L EIF2B2 OSBPL5 UTP11 GATD1 RBBP4 PPP1R10 SMARCC2 IRF2 PGPEP1 PHACTR4 SETD5 CCP110 HNRNPM HEATR6 FAM171A1 MRM2 ABHD2 CEP162 KDM2A SLC35E2B GNL3L TBC1D22A NDE1 DNASE1 GPR155 AKAP13 IRAG2 TMOD2 EXOG TPM2 DNAJC17 DGCR8 EPC2 HDAC10 ANKLE2 TMOD3 ARRDC5 KRT73 FLT3LG CYFIP2 MSH2 BCAS3 TRIM52 CDK5RAP2 R3HCC1L TRAPPC10 ZNF44 RBFA FAM111A RBM28 ZFR RANBP6 SMC1A DYNC1H1 NAPG ACSF3 GLG1 ZNHIT6 TCHP SF3B3 VRK1 ABAT TRIP12 ZC4H2 TCEANC CHD8 RAD51D CLYBL UBXN7 PUM3 BCL9 ABLIM1 DSTYK SSTR3 DNAJC24 RAD18 ALPK1 RBM4 EIF2AK1 CCDC77 ATMIN LIMK2 SEPTIN6 VHL DDX59 DNAJC1 CCDC191 FAM193A SMG9 BAG4 ZNF692 RBL1 SMURF2 SYNE1 MEGF9 WNK1 CAMSAP1 PER2 CETN3 APC CCDC142 MTMR3 SRRM2 KCNC4 FUT8 MRPS25 PNPT1 KDM5D RRAGD ZRANB3 TSR2 TAS2R30 TUT7 HSPD1 MGA ZNF440 LARS2 RRP8 HM13 TANGO6 PRPF3 UBN1 H4C3 MEAK7 ERC1 ANKIB1 GOLGA3 CALU TYW1 HCFC2 POLR2A CFAP70 TTC34 POLR3A ULK4 TMCC1 NSD1 TOM1L2 NBPF8 ZNF701 ZNF514 EPRS1 NPIPB4 SCAF11 EZH1 IFT38 RSKR SKAP1 POGLUT3 PRMT2 LPIN1 TNPO1 SPTBN1 CEP295 ALMS1 SP140L CEP128 MPHOSPH6 NUB1 ITPR2 ZNF649 DELE1 KANSL1 TPR OSGEP SETD4 PCM1 ZNF212 OPA3 AMBRA1 DMTF1 MAP3K1 PPARGC1B DYNC1LI2 MACF1 METTL6 ITFG2 SP110 TNRC6A MDN1 DNAJC7 BARD1 NUP214 ZNF526 SCO1 AKT3 TMEM140 HUWE1 MIER1 GNB5 AFAP1 TRIM56 GOSR1 BCR CHD3 DGKD ZNF160 POLR3B SLC25A45 SORCS3 IREB2 SF3B2 PLEKHA3 NASP RERE ADAT1 MAP4K4 PHAF1 ZNF609 DHX37 FMNL3 ZNF207 RFLNB FUS MON1B PPFIA1 GOLGA8A NSUN6 DFFA PTK2 SMG6 TPM3 TXLNA KDM4A UBE3B CAPRIN2 SMG7 LUC7L KIF1B PLXNA3 AARS2 WDR7 SMARCA5 ZBTB43 CARMIL1 ATG10 XPC ABHD18 TCF7L2 RBM43 OARD1 TSPAN18 ZNF773 DDX39B TNPO2 ARHGAP21 DTNBP1 WDR70 HYOU1 ILF3 CEP350 GABBR1 MSL3 RPS6KC1 SDCCAG8 EPN1 USP7 IKZF1 CHAF1A FBXO25 LIG3 RUFY3 EXOC4 ITPR1 ACVR2B TCEA3 JHY TCF25 SPN RPRD1B ABL2 HAUS7 SNAPC4 MRPL1 SLC39A10 CHMP4A ZDHHC21 MAVS ZNF318 ZDHHC9 GAPVD1 CHD1L RABL2A TRAF1 CLIP1 GIT2 PAAF1 IPO9 ZYG11B TSLIG2 MX1 AP5B1 ZNF276 SINHCAF XYLT2 RAB12 KRABD5 KDM3B SPEN ZNF346 ATP9B DCTN5 SLAIN2 AVEN APEX2 GBP1 TARS1 WDR76 EHMT1 OTUD6B RBM6 TAF15 GATAD2B ZC3H18 ZNF827 UBR4 RREB1 UTP25 FUBP1 FAM120C TOB2 POLR3D TFE3 NFATC3 PHYKPL YJU2B DENND4C DCUN1D4 CHD6 LIG1 YARS2 NRDC CEP250 SLC10A7 MYH3 PACS1 STAT1 COMMD1 BTRC ZNF519 ZZZ3 RFXAP L3MBTL2 FSAF1 FBXO42 SUGP1 SMARCA1 RSRC1 DIDO1 H6PD NUMA1 ZNF525 NME6 FBXL20 WWOX NDRG2 RABEP1 PRKAG2 TNFSF13B CAPRIN1 KIAA1328 SEC31A CNTRL TGS1 GANC CFD TAOK3 SLC7A6 STX17 METTL16 ANKRD13A DIS3L2 CLSPN AMER1 BST2 TRPS1 RGS12 AHCYL1 PML DIS3 KCNAB3 NOM1 SUCLG1 USP51 RBM22 EPG5 ZSCAN18 ZFP41 CAMK1D DLG1 CCDC125 IL6R MCM9 TMEM107 GANAB PEX26 TRIM14 KIAA0319L SYTL2 IRF3 HECTD4 ACOX3 TM2D1 PECAM1 IVD TET2 SYTL3 SLA GRAMD1A MSL2 TARS3 ZNF432 ZNF431 DENND1A SMARCD1 PBX2 WAPL CERS5 GOLGA2 PDCD10 TERF2 EEF1G NRDE2 GBP5 DCAF11 PRRC2C MLLT10 LRRC37A2 DCAF10 RRBP1 TSHZ1 IST1 CEP152 METTL8 SIN3A DTX3L POLH SUPT6H WARS2 ANKZF1 RIPOR2 RARS1 AFG2A TBCK DNAJC8 DYNC1I2 EFR3A CNOT10 NEDD4L NLN OSBPL11 NBEAL1 DRC9 RELCH NFATC2IP PDCD11 SURF6 MYO9B RNF145 SMIM29 TOP3A CDK12 SNX6 STK38 GOLGA6L9 KYAT1 THG1L BRWD3 REXO4 CREBBP ARHGAP26 ZNF507 JAML APOL6 CRBN SUZ12 P2RY11 PPP2R3C ETV7 DIAPH2 SLC12A6 ZNF669 UBE3C SRP14 CKAP5 ZNF891 ANAPC5 MRE11 ATF5 BLTP3B PAK1 MAL RNF157 SLC46A3 PDRG1 RNF216 PIK3C2A MYO18A HRH2 DIAPH1 MGRN1 GTF2E2 AP2B1 TRIM41 AKAP11 FNBP4 ST3GAL3 OTUD5 PTGIR AFF3 ZNF621 NEDD9 INTS3 LRRFIP2 CEP104 TIAM1 BTBD7 MKLN1 NCBP1 DDX1 PRKX TYW5 DHFR2 POM121 NIPAL3 TTLL4 NAP1L4 STT3B PTCD3 VPS53 ATP1A1 AP4S1 ORC2 GPATCH1 WDR4 TADA2A USP22 ROCK2 TSR1 POLK GOLGB1 MTF2 MYO5A ZNF500 EHBP1 TBL1X UBE2Z CCDC88C NBAS DIP2A CUX1 TCEAL1 NAA35 PCNT PGBD4 GBP3 ZNF766 TTF2 MAP2K5 HAUS8 VTI1A RPGRIP1L CDADC1 ZNF148 TCEAL8 GBP4 PLXNC1 IFNAR1 ZBTB40 XXYLT1 H2AC20 SLC7A6OS NBPF15 SLC39A7 ZNF141 GOPC CBL DOCK8 PLEKHA8 MTIF2 SMARCD2 GIGYF2 MICALL1 UXS1 GGA3 CLIP4 GBF1 IPO8 ZRANB1 SCFD2 SYNGAP1 UBE2E2 NISCH POLR2J3 ALDH3A2 TOGARAM1 HERC1 TMEM63A SYMPK KDELR1 SUPT16H ZFAT CCR7 LYST REV1 H1-3 MTREX TEX2 ZBTB4 KRT72 DHX57 SLC35E3 CHIC2 CDK13 ARHGAP10 PRPF38A MECP2 KHSRP TRRAP GTPBP4 PRKAG1 SPNS1 SMG1 MARK2 DYNC2I1 STAU2 ZNF3 GK5 SRRT ZBTB11 ANKFY1 STRN3 PPP6R2 NAV1 GBP7 KPNB1 SGK3 SERBP1 GON4L PMM2 ZNF800 TRIM38 TAF8
Column: 41598_2023_49135_MOESM1_ESM.xlsx-grey60-SignGenes; 41598_2023_49135_MOESM1_ESM.xlsx-grey60-ENSG
Caption: not identify any differentially expressed genes (DEGs) (Supplementary Materials Fig. E2 and Supplementary Data **S1**)  Supplementary Information 1

Genes (808): RGS12 NUP88 BARD1 IBA57 MAVS RNF213 L3MBTL3 YARS2 ITPR2 NEDD4L KIAA0319L RNF157 ZNF431 SEPTIN6 ZDHHC9 TPM3 MEGF9 RALGAPA2 FLACC1 DMTF1 LUC7L NBPF15 ZFAT TAF15 SP140 RNF216 TRIM41 ZRANB1 DNASE1 DYNC2I1 NAPB CDADC1 COX16 SRP14 DGCR8 IQCE ZNF141 EZH1 MTMR3 MAP4K4 IRF2 TXLNA ANKRD13A FANCD2 CHD8 ANKIB1 XYLT2 TOM1L2 FAM171A1 APC SYNE1 SPTBN1 RIPOR2 TSLIG2 SHISAL2A MKLN1 BLTP3B ZNF354B VPS53 CUX1 SYNGAP1 NDE1 SYTL2 CAMSAP1 HPS5 TSPAN18 KCNC4 DCAF10 ZNF773 SFSWAP ZYG11B SLC12A6 TRIM74 ZNF800 AKT3 SLC7A6 CASS4 JRK MCM9 ORC2 TRIM66 SMARCD1 EP400 MSL3 FUT8 TADA2A ZNF318 VPS41 FERRY3 TBC1D22A HAUS8 MON1B CCDC47 SCFD2 MICALL1 ITPR1 CDIN1 THOC5 MRPL1 KAT6A LYST CMTM8 PLXNC1 CCDC142 PTPRA HRH2 PPP1R10 THG1L RREB1 ZNF212 CDK5RAP2 PNPT1 CFAP70 LRRC8B SPN SKI MLYCD TANGO6 UBR4 TMEM107 CEP135 IRAG2 ABLIM1 IFNAR1 MTF2 JAML DNAJC1 NUB1 VPS8 TACC1 NPTXR RCOR1 DENND1A ZBTB4 MECP2 POGLUT3 NME6 RABL2A PER2 CEP350 MPHOSPH6 MGA SLC7A6OS METTL16 METTL6 RPS6KC1 PAK1 POLH RERE SUPT6H NOM1 EIF2B2 RTF2 HERC6 IST1 TRRAP PDE12 FGD3 GOPC TYW1 SLC60A2 NISCH TARS3 PTCD3 SCML4 BAG4 ATXN7L1 CDK13 MIER1 PRRC2B RBFA ZNF276 DDX6 NSUN6 SLC8B1 NBPF8 TERF2 SNAPC4 ARHGAP26 SORCS3 ZNF587 MRE11 PHACTR4 ZNF701 OPA3 SINHCAF TRIM38 ARSG UBAP2L SLAIN2 ZNF766 ZNF106 TAS2R30 NPIPB4 DHX57 PINK1 MTIF2 ZNF438 CFD MYO9B ZNF827 TNPO2 FAM193A GBP3 SETD5 TYW5 DDX1 TCEAL1 EEF1G SP140L TSEN2 AARS2 CCP110 POLR3A H6PD TOB2 RAD52 USP7 NUMA1 LIG3 DGKD CEP128 SMARCA1 PHYKPL TEX2 GBP4 EXOC4 SRRM2 YIPF4 KCNAB3 SLC35E2B TOP3A PRKX SF3B2 ACSF3 CCDC191 CCDC125 STX17 CLIP1 CHAF1A SF3B3 FMNL3 TPR TET2 NFATC3 OTUD7A HERC1 SLC25A45 NFATC2IP CHD3 POLK TAF8 SMG1 MLLT10 SMARCD2 GK5 KDELR1 ZNF500 CHMP4A NEDD9 ZBTB11 CLYBL AVEN CBL BICD1 SF3A2 SNX6 GBP1 AKAP13 AP5B1 GPATCH1 RSKR FAM111A NAP1L4 SP110 R3HCC1L PRRC2C TSR2 PWWP2B TNPO1 HM13 KRABD5 SLC39A7 DDX59 SMG9 TCF7L2 ZNF611 LARS2 PHF3 TSHZ1 GNL3L CERS5 ATG7 HDAC10 GOLGA2 CDK12 GTF2E2 KRT72 ANKRD46 PLXNA3 ATP1A1 STAU2 WARS2 XPO7 KRT73 SSTR3 SYMPK EHBP1 ATP9B RBM6 ZNF514 EEFSEC RBM43 RABEP1 TP53BP1 GMPS GOLGA6L9 ARHGAP21 FARSB POM121C DYNC1H1 GIGYF2 ETV7 HNRNPM XPC EML2 EIF2AK1 SETD4 GSPT1 UBE2Z ZNF609 ADAT1 DNAJC17 BCAS3 TRAF1 CHD1L PUM3 ABHD2 CHD6 NUP214 NCBP1 RFLNB AKAP11 ZNF432 RRBP1 DIDO1 TRIM44 RBM22 CCDC88C MSH2 LPIN1 CETN3 ARRDC5 KLHL8 MRM2 TARS1 SFMBT1 BTRC NDUFV3 ULK4 ZNF507 ZC3H18 SEC31A NDRG2 PMM2 LIG1 RIGI ZFP41 PPARA ITFG2 LRRC37A2 ZNF839 PHRF1 BAZ1B PACS1 EPB41L2 FNBP1L SLC9A8 WDR76 TBL1X ARL10 DELE1 AACS ILF3 PDK3 SLC39A10 ABCC5 TCF25 KDM2A CLIP4 UTP11 YEATS4 RUFY3 PRPF38A APOL6 DIAPH2 ZFR WWOX HUWE1 RAB12 SPTLC2 CCDC77 NCBP3 NAV1 TRPS1 SMURF2 KDM4A PIK3C2A LRRFIP2 PRKRIP1 PRKAG1 GGA3 VHL CARMIL1 IRF9 TSR1 AFF3 SLC25A37 RAD54L2 NBAS TMCC1 MYO18A POLR2A MACF1 UBE3C LHPP ATP11A GBP5 RBM4 PRKAG2 ECE1 GRIPAP1 HAUS7 EFR3A VTI1A AKT2 ZNF525 ZCWPW1 TRIM14 BST2 JHY PHAF1 AMBRA1 GANC ERC1 WNK1 NPAT MRTFB NLN PGPEP1 MCM3AP RRP8 MAP3K1 DCAF11 WAPL CEP250 PPP6R2 GBP7 SUGP1 ABHD18 NASP RAD18 ZSCAN18 FUS ST3GAL3 USP22 PRPF6 CCR7 ZNF346 SMG6 DHX37 TMEM140 DOCK8 RAD51D ATF5 NRDC DDX39B IVD OTUD5 MAP2K5 TMOD2 PCM1 ZNF692 SURF6 IREB2 CHIC2 BCL9 ACVR2B TIAM1 MSL2 CNOT10 RBM28 OSGEP DCTN5 MEAK7 SCAF11 ZNF44 TRIM52 CDKL5 HSPD1 UBE3B ANKFY1 NBEAL1 FKBP15 PECAM1 GOLGB1 KDM5D MTG1 TOGARAM1 KPNB1 CAPRIN1 IRF3 UBN1 EPRS1 EPC2 CEP162 EZH2 TTLL4 KYAT1 ABL2 PER3 BCR APEX2 EPG5 ZMYND11 ATXN3 OSBPL11 DNAJC24 SLC10A7 TCEAL8 PDCD11 UXS1 FAM120C SMIM29 LTB4R DRC9 STT3B DNAJC8 TTF2 UTP25 STAU1 COMMD1 SLC14A1 TRIM56 PRMT2 DNAJC7 TTC34 HYOU1 NBPF14 AP2B1 LPIN2 ARHGAP10 ANAPC5 RFXAP RPGRIP1L H4C3 CBX5 SMG7 H1-3 ZZZ3 ZC4H2 METTL8 PDCD10 TFE3 KLF12 PCNT H2AC20 FBXO42 ZNF71 HECTD4 KIF1B SYTL3 CREBBP SPEN ALG11 PTGIR RBBP4 STRN3 SLA RNF111 STAT1 SLC46A3 ZRANB3 PPP6R1 ROCK2 PSMC1 ZNF519 FBXL20 NSD1 UBXN7 PRMT7 TNFRSF10A ZDHHC21 TNFSF13B SKAP1 ZNF891 AGPAT3 SERBP1 VRK1 FBXO25 ZNF682 AHCYL1 CEP104 MDN1 RANBP6 SIN3A GAPVD1 DTNBP1 PEX26 SYNJ2 IFT38 OSBP NAPG POLR3B GIT2 ZNF160 PTPN11 GATD1 HEATR6 DST IL6R ZNF714 ATMIN SDCCAG8 DCUN1D4 PML ANKZF1 P2RY11 RARS1 WDR7 OARD1 TRAPPC10 BANP AMER1 ACO1 KHSRP ZNF649 SMARCA2 ZNHIT6 CAMK1D KIAA1328 PTK2 PDRG1 RNF145 CRBN BTBD7 ZBTB40 PCSK7 PLEKHA8 SOX12 GSDMB ZMAT2 MYO5A RYBP NUP85 REV1 POLR3D RSRC1 ZNF440 SLC35E3 CHD2 SGK3 GATAD2B DYNC1LI2 NRDE2 IQGAP1 CDC73 ALMS1 WDR70 NOP14 DFFA EHMT1 DYNC1I2 CMAS GRAMD1A RELL1 DENND4C DIS3 RUNDC1 POM121 TMEM63A STK38 PPP2R3C ABAT GOLGA8A SUPT16H PAAF1 DSTYK COG2 GLG1 DNMT3A OPTN CLSPN MYH3 IKZF1 IPO8 FLT3LG REXO4 OTUD6B TNRC6A AP4S1 KNOP1 MARK2 CYFIP2 LIMK2 XXYLT1 SPOP CALU GBF1 MGRN1 MTREX DHFR2 TGS1 FUBP1 TPM2 L3MBTL2 PPFIA1 GON4L ZNF526 ZNF621 UBE2E2 DIAPH1 GTPBP4 DLG1 TBCK ALPK1 USP51 TCEANC SCO1 ZNF3 INTS3 FNBP4 TRIP12 EXOG SMARCC2 GNB5 SUZ12 AAK1 WDR3 TM2D1 SPNS1 TBCE CAPRIN2 GANAB PLEKHA3 PGBD4 MX1 ZNF207 C14orf132 MLLT6 SMC1A CEP295 DTX3L WDR4 RELCH MAL POLR2J3 TCHP CNTRL TMOD3 GOLGA3 ATG10 ACACA DIP2A PPARGC1B RRAGD MAP4K5 HCFC2 MRPS25 ACOX3 RNF169 EPN1 TAOK3 KDM3B BRWD3 ZNF669 SRRT TUT7 CKAP5 DIS3L2 AFG2A OSBPL5 DIP2C FSAF1 YJU2B AFAP1 NIPAL3 TSC1 GPR155 PSME3IP1 SUCLG1 PRPF3 SMARCA5 TCEA3 RBL1 ZBTB43 ALDH3A2 GOSR1 NAA35 RPRD1B GABBR1 CEP152 KANSL1 TULP3 ZNF148 PBX2 IPO9 ANKLE2
Column: 41598_2023_49135_MOESM1_ESM.xlsx-grey60-symbol
Caption: not identify any differentially expressed genes (DEGs) (Supplementary Materials Fig. E2 and Supplementary Data **S1**)  Supplementary Information 1

Genes (251): CANX APTX TMEM156 MYBL1 CTSS MTHFD1L TUBB4B DLG3 FRY PLIN2 ACOT9 SIPA1L1 PIP4K2A LTK IQSEC1 B4GALT5 CYB5B GLB1 MAP3K5 BLVRA SPTY2D1 ELL ABI3 CX3CR1 CEACAM21 RAPGEF2 GALNT10 ITPRIPL1 RAB11FIP1 P2RX5 GZMH ELK3 NDUFS3 GZMB QRICH1 B3GALT2 ARHGEF12 SEC24D HHAT GSE1 EHD4 KIF21A SECTM1 SLC25A25 ZNF468 CADM1 SQSTM1 MCF2L2 RUNX3 MCTP2 ZDHHC14 ABHD15 CD2 SPRING1 ZNF618 ZNRF1 SLC25A51 SMAD3 IKZF3 SLC35E1 NKG7 SLC4A10 IL10RA AHNAK SESN2 ZBTB39 CD84 USP28 DOP1B ELMO2 GAB3 ELOVL4 ATF7 APOL2 CCND2 TBX21 TMCO4 YIPF5 NACC2 ADGRG1 CRYBG3 SLAMF1 TBK1 GNLY ACLY ILRUN TLCD2 GPI RAB11FIP5 RETSAT CROT ELAPOR1 KLRG1 MAP3K4 NIBAN1 CFH NCALD RHOU CCDC50 NABP1 ZNF687 RAB6A MPZL3 NECTIN3 MAPKAPK2 ZNF267 CXCR3 PLAAT3 CCL5 TPP1 MPRIP PPP2R2B STOM TRIM69 SLAMF7 SNX30 YWHAH CD58 CACNA1A AUTS2 DHDDS HOXB3 CASZ1 RTL6 PPP2R5A DNAAF9 PRF1 MICAL2 INPP1 SPON2 SNX5 SSBP4 AGO4 TXNDC17 PTPMT1 TBC1D5 SFT2D2 FARP2 OAS3 TMEM273 ALCAM CYB561 BLTP3A FRMD4B BID NUFIP1 PTPN13 MAP4 NFATC2 SPTAN1 TRIM26 ARL8B HNRNPUL1 RAB27A TGFB1 ANXA2 MYO1F IQGAP2 PLEK SRPRB AGPAT4 AAGAB PDLIM5 EZR TMEM39A PHLDB2 PPM1G TRIB2 CDC14B CLTC LMO4 ADAM12 CHST12 SMUG1 LGALS1 OSBPL3 GLIPR2 STX3 SLC25A13 PIK3CG ATP2B4 SREBF2 LIMD1 TRIM39 IL12RB2 CDK5RAP1 KLRD1 ADAM23 PLEKHG3 S100A4 IL18R1 GZMA DNAL1 AGA PLCB1 DOCK2 VCL CBLL1 CTSH UGGT1 RTL8A CCR2 GNB1 APOBR CACNA2D4 SH2D2A SLC9A7 CSNK1G1 CST7 ITPK1 RIPK3 KCNN4 AIM2 ITPRIPL2 NHSL2 ZEB2 JAKMIP2 CD59 FGFBP2 ZDHHC18 ADAM19 S100PBP SLC1A5 BMAL1 TLN1 NPDC1 DSTN IL2RA RDX PTPRE MGAT5 CAPG CAMK2N1 SSR1 EMC9 EFHD2 CD63 PLEKHA5 TNFRSF1B ABCB1 CASP7 EOMES KLF8 FBXO30 SPATS2L COPG1 GALNT7 PDZD11 TUBGCP4 VASH1 PRR5L
Column: 41598_2023_49135_MOESM1_ESM.xlsx-lightcyan-SignGenes; 41598_2023_49135_MOESM1_ESM.xlsx-lightcyan-ENSG
Caption: not identify any differentially expressed genes (DEGs) (Supplementary Materials Fig. E2 and Supplementary Data **S1**)  Supplementary Information 1

Genes (252): ADGRG1 VASH1 ARL8B LMO4 QRICH1 PLCB1 TBX21 PRR5L SECTM1 GPI OAS3 CBLL1 ALCAM COPG1 NCALD GSE1 DNAL1 SLC4A10 CHST12 SSBP4 HOXB3 ELL YWHAH TARP ABHD15 PTPN13 ELAPOR1 CASZ1 BLTP3A MYO1F PLIN2 ADAM12 KLF8 CDK5RAP1 SLC25A13 TMEM273 SNX5 GZMA NABP1 RDX BID GZMH ATP2B4 CCR2 NACC2 IL18R1 IL2RA STOM NPDC1 CASP7 HNRNPUL1 PLEKHG3 PLEKHA5 MTHFD1L AIM2 INPP1 ZNRF1 CCDC50 AUTS2 MAP3K4 TBC1D5 PIK3CG ABI3 B3GALT2 PTPRE IQSEC1 CSNK1G1 CCL5 DSTN RAB27A STX3 ADAM19 TPP1 PPP2R5A ADAM23 PPM1G RETSAT TRIM69 NFATC2 MPZL3 S100PBP NIBAN1 SPATS2L ZNF468 ZBTB39 EZR FARP2 SQSTM1 KLRG1 SPON2 S100A4 ZEB2 SPRING1 IL10RA RHOU B4GALT5 MICAL2 CD84 SIPA1L1 NDUFS3 SFT2D2 FRY CST7 DNAAF9 CYB561 AGPAT4 TRIM39 ACOT9 MAP3K5 TNFRSF1B PIP4K2A TUBGCP4 CD63 CACNA2D4 CTSH AHNAK KCNN4 CROT KIF21A SMAD3 ITPRIPL2 ITPRIPL1 SMUG1 CAPG IL12RB2 KLRD1 ZDHHC18 VCL RTL8A CFH JAKMIP2 MAPKAPK2 GALNT10 PLAAT3 YIPF5 AGO4 GAB3 EMC9 RUNX3 EFHD2 PRF1 TMCO4 APOL2 SH2D2A PPP2R2B NHSL2 IKZF3 TRIB2 PHLDB2 SLC9A7 HHAT PTPMT1 SLC25A51 RTL6 GZMB TUBB4B EHD4 TMEM156 FBXO30 GNLY SLC35E1 RIPK3 SESN2 MCF2L2 LTK NECTIN3 ACLY CCND2 APOBR CXCR3 CYB5B DOP1B EOMES MCTP2 CD59 TBK1 FGFBP2 SLAMF7 ABCB1 MPRIP SPTAN1 IQGAP2 CEACAM21 ZDHHC14 ELMO2 CACNA1A ANXA2 CLTC CADM1 LIMD1 CX3CR1 RAPGEF2 AAGAB RAB11FIP5 SLAMF1 OSBPL3 DHDDS TRIM26 NUFIP1 GLIPR2 SRPRB ILRUN ITPK1 RAB11FIP1 SEC24D NKG7 DOCK2 SREBF2 APTX SSR1 BMAL1 CAMK2N1 MYBL1 ZNF618 GLB1 SLC1A5 USP28 SLC25A25 P2RX5 UGGT1 ELK3 CDC14B PDZD11 GALNT7 ARHGEF12 CANX TMEM39A TGFB1 GNB1 LGALS1 MAP4 ELOVL4 CD2 BLVRA TLN1 MGAT5 ZNF687 ZNF267 CRYBG3 CD58 AGA FRMD4B ATF7 DLG3 TXNDC17 PLEK SPTY2D1 TLCD2 SNX30 RAB6A CTSS PDLIM5
Column: 41598_2023_49135_MOESM1_ESM.xlsx-lightcyan-symbol
Caption: not identify any differentially expressed genes (DEGs) (Supplementary Materials Fig. E2 and Supplementary Data **S1**)  Supplementary Information 1

Genes (314): ACTN1 DPH6 ADK RASGRP1 P4HA1 SKIC3 NFXL1 EPM2A SRSF5 HIPK2 TAB3 TTC21B SAMD4B NF2 TCEAL3 SHOC2 WASHC4 MCM6 SPIDR RAB11FIP2 HIVEP2 USPL1 VCPIP1 CPSF7 HLCS ZCCHC7 PTAR1 NDEL1 NEK7 SLC38A1 ZNF782 CAMKMT SH3PXD2A PJA2 DPP4 ELF2 SLC41A1 SNW1 AP4E1 CYTH1 KLHL18 KCTD9 ZBTB35 DOCK7 DOCK9 RNASEH2B CYLD ZNF43 SLC20A1 MINDY3 MSI2 RBMS1 NR2C1 PIK3IP1 R3HDM2 RBM26 IMMP2L PRKDC CPQ DNAJC10 DNAJB14 HSBP1L1 STK17B QKI COMMD9 NCOA2 MT1F TAF1B HELQ IPO5 IL6ST PIAS1 PRR3 SLC35G1 SIK3 CNOT6L TET3 SFMBT2 ITGA4 JAK1 XPO4 BACH1 ASCC1 MALT1 EEF1A1 ZNF548 MFN1 DYM KDM6A DDX42 SPG11 MCCC1 NCOA3 KLHL24 MTA3 SNIP1 SAXO6 KIF2A FAM13B ADD3 YAF2 FAM91A1 THAP6 NSUN3 CEP95 OXCT1 LRPPRC JARID2 ASB7 PHF21A ELP4 TBC1D4 EWSR1 EEIG1 PPP6R3 NFKB1 TMEM209 UBE2K TSPOAP1 ATF7IP MYNN AGTPBP1 MTRF1L DUS4L APPL2 SF1 NUBPL ZMYND8 MYSM1 NUP58 CREBRF MED13 ADAT2 YME1L1 NUFIP2 TNKS SLC30A7 AGL IFIT5 TC2N USP24 TTC32 CCNH CERS6 SUCLG2 ZMYM5 SNX29 CYSLTR1 CDK8 NRIP1 SATB1 BAG2 POT1 CDK11A VWA8 SLC9A9 MOK BCL11B SMNDC1 FAR1 CHIC1 TLK2 MBP CRYBG1 LDLRAD4 ZNF273 POGZ DENND11 IL23A RBM11 CD55 CFAP97 SWT1 CEMIP2 CLINT1 AZI2 RTTN DDX20 MTR CAPN7 CD46 UBE2H NUMB GDAP2 HBP1 PLCL1 ZDBF2 ABHD5 TRERF1 UGCG RASA3 HNRNPA3 CPEB4 ATOSA RANBP10 RNF175 PUM2 DENND6A SOCS7 PDXDC1 LIN54 HIPK1 ARHGEF3 RAD21 MSL1 ARRDC3 NXPE3 TTC14 ZNF350 ATP2C1 NR2C2 GPD2 LAP3 CLASP1 MAP3K7 MRPS18C HNRNPU GPCPD1 HACE1 ABCD3 DDX5 RAPGEF6 ITK GPRASP1 TMEM131L TRIM24 RCAN3 ZNF761 MMD EYA3 LBR TTC5 ZNF394 PAPOLA FMR1 RNGTT CTBS PSMD14 RBL2 TAF7 BMP2K NCOA1 GPBP1L1 WDR75 ADAM10 SLC36A4 SNX13 RNASEH1 EFL1 DHX15 VPS54 SECISBP2 SEH1L BCL2 ZC3HAV1 AEBP2 UHRF2 XPR1 ABCE1 MAPK8 MED23 KLHL2 SRP54 RYK MEF2A ETS1 GPHRB MBNL1 FBXW2 ANKRD55 NONO PALS1 LNX2 WDR11 MRPL19 WDR33 WWC3 RFX7 RBM5 ZFX CFLAR FAM241A DMXL1 ACTR3 LEF1 SIDT1 SPOPL HNRNPH1 ACAP2 MARCHF7 ARHGAP15 N4BP2L1 ZZEF1 SMARCE1 ITPRID2 NUP98 CAAP1 ACTR2 ZNF254 LEMD3 COP1 HMGB1 CBFA2T2 PTBP3 ZFAND4 KHDRBS1 GDAP1 ZDHHC17 GAR1 CELF2 MAN2A1 ANKHD1-EIF4EBP3 MBTD1 CSDE1
Column: 41598_2023_49135_MOESM1_ESM.xlsx-magenta-SignGenes; 41598_2023_49135_MOESM1_ESM.xlsx-magenta-symbol; 41598_2023_49135_MOESM1_ESM.xlsx-magenta-ENSG
Caption: not identify any differentially expressed genes (DEGs) (Supplementary Materials Fig. E2 and Supplementary Data **S1**)  Supplementary Information 1

Paper: PMC10739740 (part 3 of 5)
